Paper: PMC5981393
Gene lists read by software from the paper's tables and supplementary files (Rummagene). Names were converted to human gene symbols, whatever the organism studied; row order is not kept.

Column: 41598_2018_25065_MOESM3_ESM.xlsx-Worksheet_S9-Main_locus_gene_s; 41598_2018_25065_MOESM3_ESM.xlsx-Worksheet_S10-Main_locus_gene; 41598_2018_25065_MOESM3_ESM.xlsx-Worksheet_S11-Main_locus_gene; 41598_2018_25065_MOESM3_ESM.xlsx-Worksheet_S12-Main_locus_gene
Caption: at least nominally colocalized (PPH4 ABF > 0.3 | PSMR < 0.05). Supplementary Worksheets **S7**  Worksheets S7-S10
Genes (5): CCDC170, IL1A, NGF, OPRM1, ZNF703

Column: 41598_2018_25065_MOESM3_ESM.xlsx-Worksheet_S11-Gene; 41598_2018_25065_MOESM3_ESM.xlsx-Worksheet_S12-Gene
Caption: at least nominally colocalized (PPH4 ABF > 0.3 | PSMR < 0.05). Supplementary Worksheets **S7**  Worksheets S7-S10
Genes (5): CCDC170, IL1A, IL37, OPRM1, ZNF703
